Source: Rummagene, which extracts columns of genes from supplementary tables. Genes are given as human symbols even where the study used another organism, and not in the table's order.

Genes (8): TPT1 SAT1 OR51E2 STEAP2 AR TMEFF2 KLK2 KLK3
Column: v1.xml-Table_3-mCRPC_49

Genes (8): TPT1 SHROOM1 AR KLK2 HFM1 HNRNPC AMACR KLK3
Column: v1.xml-Table_3-mCRPC_66

Paper: PMC4312515
